Gene lists read by software from the paper's tables and supplementary files (Rummagene). Names were converted to human gene symbols, whatever the organism studied; row order is not kept.

Genes (296): ISG20, RSPH9, GBP1, OAS2, CMKLR1, PNPT1, GPBAR1, FBXO6, ARHGEF10L, ATF3, IL31RA, JAK2, FAM8A1, CCL8, SIGLEC1, SRC, IFITM1, TMEM268, NAPA, DISC1, VAMP5, OAS3, SAMD9, TASL, SHTN1, STK3, UBQLNL, GNB4, CLEC4F, MT2A, LILRB4, CEACAM1, IRF7, EIF2AK2, SLC6A12, RTL5, NMI, KLHDC7B, OASL, KPTN, CNP, ANKRD22, GRIN2D, APOL6, CCR1, PARP10, STAC3, TOR1B, OR52H1, MX2, SAMD9L, LGALS9, ATG3, MDK, SCO2, TYMP, ADAMTSL4, TRIM6, GTPBP1, LAP3, HSH2D, FCGR1A, ANKFY1, GBP4, APOBEC3B, EPHB1, CHMP5, C5, CCRL2, DRAP1, TRANK1, OR52K2, GPD2, P2RY6, SUCNR1, TMEM150B, TRIM25, P2RY14, PHF11, SPTLC2, XAF1, TMEM255A, RIN2, HES4, LMNB1, RAB39A, DTX3L, NTNG2, FBXO39, IFITM3, IL1RN, WARS1, MX1, SCARB2, VSIG10L, IRF5, ZBP1, SAT1, PSTPIP2, LILRB1, EPSTI1, C2, OAS1, FFAR3, LILRA3, RGS1, TREX1, RNF213, IDO1, UBE2L6, HSPA1A, SIGLEC14, IFIT3, HERC5, COXFA4L3, TDRD7, WDFY1, HELZ2, MS4A4A, TIMM10, TNFSF10, SMTNL1, TTC21A, SLC27A3, SAMD4A, CASP5, MEFV, DOCK4, IFI30, DHX58, ZNFX1, BATF3, MOV10, MYO7B, TAP1, SERPING1, CD274, CXCL10, MLKL, GTF2B, SLAMF8, STX11, TLR7, TRAFD1, NCF1, C1QA, LGALS3BP, APOBEC3A, FXYD6, FRMD3, ISG15, BLVRA, BST2, SRGAP2, LILRA5, TRIM5, SP110, BAZ1A, IFI44L, PDCD1LG2, RUMY1, LAMP3, KIAA1958, TCN2, EPB41L3, SCIMP, HERC6, TENT5A, MARCKS, LY6E, IFIT5, PGAP1, ETV7, DDX60, SPATS2L, CES1, CLEC6A, NUB1, PML, ADAR, HSPA1B, MSR1, C1QC, CD68, IFIT2, PLSCR1, LYSMD2, TMEM123, IFI16, GRAMD1B, DDX60L, DAPP1, MAFB, NGFR, RUBCN, XRN1, FMNL2, GBP5, GCH1, CYBB, FFAR2, SMCHD1, CXCL11, SELL, IL4I1, SP140, USP18, PLSCR4, SRGAP2B, DYNLT1, BRCA2, CSRNP1, TMEM140, JUP, PIK3AP1, IL27, TMEM185B, TAP2, PARP14, TRIM38, TNFSF13B, EPHB2, STAT1, MYOF, FAR2, IFT56, APOL1, CCL3L3, C1QB, TFEC, SDC3, AIM2, GALM, IFIT1, SP100, IFI6, UNC93B1, ACOT9, CD209, CCL2, IFIH1, HESX1, CFB, NPC2, ARHGAP23, FPR3, CD300E, TMEM51, PARP9, RSAD2, OR52B6, CMPK2, LMO2, IFI35, CMTR1, SQOR, RUFY4, CALHM6, IFI44, GBP3, NADK, APOL4, RTP4, ASPRV1, FGL2, DOCK8, TNFAIP6, GRN, IL15RA, ABTB2, AGRN, PSME2, SORT1, KLF5, RGL1, NR1H3, NME8, ZCCHC2, STAT2, CIMAP1B, HPSE, ATF5, RBCK1, GPR84, BATF2, NAGK, RIGI, PARP12, SECTM1, SLC1A3, SHFL, ZNF366, CASP1, CASP10, IFI27, CTSL
Column: mmc4.xlsx-Vx_311_UP-Unnamed_0

Genes (7): CEP126, ALPL, CA4, GRAMD1C, GALNT14, EFNA1, CNTNAP3
Column: mmc4.xlsx-Vx_7_DOWN-Unnamed_0

Genes (468): TRMT11, TCF4, HAPLN3, PI16, CLEC10A, RAD21, DDX55, ELANE, EPHB2, HOXB9, CREBZF, POU4F2, ZNF397, CD28, LHCGR, KLF12, SEMA6B, LMBR1L, VAMP5, FBH1, SNRPE, HFE, CCNB1, STIL, CTPS1, KIR2DS4, SLC25A20, FAAP24, MRPL9, GPR18, EIF3B, MTRF1, KLRD1, ZBTB48, ITGB2, SSNA1, LRP2, ADORA2B, FANCI, PLEKHF2, RARA, ERRFI1, S100Z, ITGAX, SLC40A1, YTHDC1, MTRFR, DAGLB, MBOAT7, B3GNT5, TGFB1, GNAI3, TPX2, WDR75, GET1, MAP3K10, CYSLTR1, LOXL1, SLC19A2, ABCB10, TRERF1, PHTF2, SAC3D1, RPL19, NUCB1, LAMC1, ITGB3, SERPINA1, FGR, GTF2E1, UQCRC2, CDC42SE1, ZHX2, SP110, CDKN2B, SLC66A2, F2R, HSPA6, DHX9, SPATA13, CCNB2, NPDC1, FAXDC2, IL17A, TOP6BL, TMPRSS3, ARHGEF3, PROS1, FCER1G, KLRB1, EGR2, UBE2E3, DUSP22, SMG7, IFIH1, CCT8, ZNF623, ZNF585B, MAP3K8, ICOSLG, NLRP3, SIRT1, HVCN1, SP3, PCNA, PTOV1, SFRP2, BTN2A1, TUBB, ENPEP, TAP1, SNX15, ERMN, CDH11, POLQ, HEMGN, LPCAT2, ATP5MJ, ABCG2, POLA2, GPR65, AAK1, CPNE8, TBC1D8, RAP1A, ORM1, BPI, PTK2, HDAC2, SLC10A2, FAM117B, RABEP1, GABPA, ADGRL2, FXYD6, ZC3HAV1, TNFSF13, FCMR, LUC7L3, HMBS, DAPK1, CCL2, ZMYM2, PRDM16, VPS51, TFDP1, SELL, TRIM14, AHCTF1, LIMS1, IL6R, EIF3H, MAGEA12, CXADR, ZNF451, ATF5, GOLGA3, CD38, RSU1, ZNF773, VDR, CSNK1G3, BIRC3, SBNO2, ZFP36, ACKR3, HIVEP1, LYSMD2, PTGS2, NCKAP1L, G3BP2, ANXA11, SLBP, PCTP, ZNF318, TAF9, PANK3, ACTN1, CSF2RB, KLHL36, MAP4K1, GP9, STAP1, E2F2, GREB1, SLC37A3, ADAM28, POU2AF1, ADAMTSL2, HACE1, UIMC1, MSANTD3, PPP1CC, RPGR, CD37, UPF3A, SNX17, IL11RA, MAP2K4, RIPOR1, MACROH2A2, ARFGAP1, DRC2, CAND1, SVIL, FOXA2, ETFA, RNF213, RBCK1, ASPA, E2F7, BRCA1, STX1A, DNAJA3, PLCB1, CXXC5, CTSH, RBM7, CHCHD3, RPL26, ARHGEF12, PROK2, IL7R, RGS1, TNFSF14, ODC1, H2AC17, NTF3, BCL2L1, SEPHS2, DNAJC27, QKI, TSN, WASHC4, MORC3, SLC38A1, TSPAN14, SAMHD1, CR2, PDLIM7, SLC4A1, PDE6B, SMC1A, PPP1R15A, RPL23A, SP4, SMAD7, FMO3, RIGI, SLC45A4, SLC22A11, LOXL2, TMED6, CLK3, SLC16A6, TNNT1, PDHX, SOD1, PDGFA, TUBB6, RASSF1, IQCB1, ATP5MF, PTX3, NELFCD, EPRS1, ANKMY2, ANKRD40CL, ACLY, LCN2, LAMA3, LIN7A, TAGAP, MYADM, POLR1D, G0S2, ADORA2A, LGR4, SLC7A7, FHL3, TMEM94, SRGAP2, MARVELD1, HBE1, HLA-DRA, NDUFA6, RMND5A, PDGFRA, NPL, TRA2A, HLA-DMA, LTBR, OSTM1, CCNA2, CLCC1, SULT4A1, ANXA1, CD1E, LLPH, TGIF2, IL1RN, CD1D, HDAC4, DEPP1, HTN1, SMC6, CTLA4, CLEC2B, ADCY1, HOXB3, CEPT1, TPCN2, CD84, MAD2L1, TRIM31, CXCL1, LRRC19, SIRPG, RNASE3, FXYD2, TNFAIP3, RFC4, NDUFA9, ARHGAP4, PLK2, FKBP8, UBASH3A, GNS, FKBP14, ILF3, TLE5, TYMS, ALDH3A2, DGKA, NCF2, CD53, DUSP6, DUS2, MEA1, APOBEC3F, BNIP3, BUB1B, HIF1A, PI4K2B, ATP5F1C, CR1, MEF2C, KLHL3, PPIE, ARFIP1, RFESD, NOA1, MIER3, DHCR24, ADM2, UBE3C, TXNDC5, SNAI3, C4orf33, SPG21, RASIP1, AMOTL2, P4HA2, GAB3, CFH, TGFBR3, SLITRK6, SFN, TFRC, TGFBR1, IL2RA, CAVIN3, B3GNT8, SERINC2, ITGA9, TBCK, NEK7, MT1X, PAK2, ARNT, LBH, DGKZ, FXYD3, ADPRH, XK, TIMM22, NAP1L4, CDK6, AMD1, INPP5D, OR7C2, CD74, SNX14, UBL4A, BCAP31, CD52, CXCL3, PLPP2, CRYBB2, POLR2J3, CES2, PCYOX1, UVSSA, MTMR11, TMC4, GALNT14, CAPN7, FLT3LG, SLC5A8, TAT, NECTIN2, SH3BGRL3, CDKN2C, ETV1, SLPI, BPIFA1, TRIM15, HMGCS2, NUP88, PDGFRB, S1PR3, FCGR1A, ZNF200, KLF13, GSTA5, FYB1, EMILIN2, MBTPS1, ACTA2, KDM6A, ITCH, SSPN, KIR2DL3, PAN2, PRKCH, LY6E, SCARF1, RAB33A, SCAI, GJA1, SUPT5H, NDUFA7, NR3C2, SLC30A7, TREML4, CBX1, ANKRD44, EPB41L3, GK, ZMAT3, PPP2R1A, HLA-DPB1, LCP1, THEMIS2, ZDHHC17, BANP, TMEM176A, BSPRY, CEBPB, BCL6, EPHB1, COL10A1, TMEM52B, MYH10, CCL5, PREPL, RBBP8, KLRC3
Column: mmc4.xlsx-Module_gene_list-V1

Genes (496): GALNT14, JAM3, SPDL1, IARS1, SYNE3, EIF3J, LRRC19, HNRNPDL, CCRL2, ARSG, TMTC1, LIF, ATP2A3, KIR2DS5, PTGDR, PHIP, BASP1, ANKH, TRIM14, NDUFB7, KLRB1, CDC25A, ZDHHC17, CHMP1B, IFIT1, PDGFRB, NME1, KCNG2, ITGB5, C5orf15, UGT2A3, ALPK2, CDC20, VPS33B, EPB41L5, ASNS, THBS2, ECT2, PPP2R2B, AOC1, R3HCC1L, LILRB4, SNRPD3, GTPBP6, SCYL3, RPL37A, JMJD1C, ENPEP, DYRK1A, FYCO1, SULF2, TLR10, KDM3A, RNF17, LAMC1, DENND6B, POLR1E, DUSP6, SLAMF7, AMMECR1, BBOX1, TTC14, PLK2, PLSCR4, ZNF423, ACTN1, PIWIL4, TKTL1, WFS1, IDO1, BCL2L1, STMN1, NCF4, B3GALT4, SLC39A9, TNFSF13, ARAP3, COLQ, GINS2, SLC11A1, AP5M1, CUTA, SFRP2, CCL4, EPHA1, ARPC1A, PAQR4, PIN4, IFIH1, DOCK11, COXFA4, TRIM27, USP32, CHST15, TMEM273, PPP2R1A, FASTKD3, TGFB1, PDE4B, RNASE4, SLC7A11, ADD3, BOLA3, ITM2C, TLE1, SMCHD1, DENND6A, HECA, PIP4P1, ZNF264, GPS1, ANTXR2, FCMR, SPTA1, LCK, KCNE3, KYNU, MED24, GK5, TIMP4, STK11, FCER1G, MALT1, FRMD3, HNMT, NAPA, CDKN2B, PSME2, BET1, HHLA2, RIGI, COX5A, GHR, HOXB6, P2RX4, SLBP, TNFSF11, TNRC6B, EFHB, TCF15, ASIC1, BUB1B, CD1E, CYP1B1, PCDH9, TCF4, CTSB, FRG1, SP110, GALK2, SIRPA, KCTD12, NTPCR, SMC1A, BCKDK, AMER2, SP140, IL2RB, AGRN, EHMT2, SH2D3C, CD52, DESI1, ATP5MK, TCL1A, OR7E24, TSPAN2, SC5D, CCNB2, ANKRD9, GASK1B, ITK, NKTR, BLTP1, MED16, CCNT2, F8A1, ARL2, FGL2, FZD1, MMP9, SPI1, BAG4, ANXA3, XCL1, NFIA, CRISPLD2, PIM2, SBNO1, CX3CR1, CARHSP1, CGAS, IRAG1, TNFAIP8, C3AR1, ALG8, TTF1, SIGIRR, MTSS1, CFH, KLF9, LTF, HOPX, TRAFD1, RASGRP1, NDUFAB1, PSMD6, STX12, FAM53B, BLK, MLF2, TNC, H1-0, HCAR2, OBSL1, SYK, THEMIS, NDUFA3, RAC2, POLR2I, TJP3, SLK, RFC3, RPAIN, PPP1R16B, IER5, COL8A1, TIMP2, ANKHD1, HACE1, FRAT1, KCNE4, TLE5, SDK2, SIRT1, ARHGAP21, TNFSF13B, ATP1A1, MAP4K1, NDUFB9, TCF7, TMEM181, ZNF234, TTC17, RFC5, HESX1, GARRE1, MYCL, STIM1, F3, DTL, ANAPC1, CD1D, MYH10, IKBIP, NDUFA5, SPDEF, HPCAL4, ADCK2, SPRED1, NPTN, SMG6, RARA, JAML, CAPN2, PDCD10, FPR1, MTREX, CEP55, PSMA1, SLC3A1, FAHD1, HEMGN, CDH17, NDE1, KRT72, ATG4C, NCKAP1L, AHCTF1, GNAQ, NLRP12, ITGB2, MAN1B1, RPS6KA2, ALDH3B1, NLGN1, LAIR2, VWF, LYL1, AVL9, SPN, KMT5B, FNTA, PRKCH, LY6G6D, TAP1, MGST1, ATIC, SEC23A, SELENOP, LBR, PDCL3, YY1AP1, TCHP, USP42, EXOC1, CLCN3, LANCL1, SLC7A7, TNFRSF17, CSHL1, NRBP1, PLCB2, PTPN7, LRP8, XPO1, NMRK2, USP24, CCNB1, CD1B, DRAM1, PTPRCAP, PCNA, HNRNPA1, NCBP2, SIK1, PACS1, SNX13, SLC40A1, MYH11, FBXO31, FABP1, RASGRP2, PDGFD, RBBP8, ITGB3, SPINT1, EPM2AIP1, NFKBIA, TMSB4Y, MUC3B, DNAJC9, TXK, A2M, DPF3, NPPA, TM2D2, CCL1, RP9, FEM1A, LMTK3, TARS3, UXT, TIMP3, HBEGF, SFRP4, PHTF2, CD7, NEK7, CD40LG, PNKP, TDRD9, TAAR2, LNPEP, STIMATE, HDAC2, SLFN5, RALGAPB, HOXB2, RFFL, TMEM123, CD24, IL23A, ZNF395, RPS27A, CD28, ABCC4, NKIRAS1, RP2, TRAF1, ADGRD2, CPNE8, GMDS, FHL2, AGL, SLC28A1, DCN, TMEM200A, UFM1, IGF1, CD53, SACK1A, ZNF14, BUB3, ARHGAP24, FECH, SLC16A3, C2, PFDN5, STX11, LRP1, VPS41, SAMD13, USP12, G0S2, ELAVL3, RASGRP4, LPCAT1, CAND1, ARAP2, UBE2Q2, MTMR3, FAAP100, TOR1B, CDX1, EGR3, IL10RA, DLST, DMAC2L, SVIL, IRF5, TAT, JUNB, EIF5A, CFI, ZNF521, RAN, EFHC2, ALCAM, CD244, PDGFRA, HCFC1R1, PTK2, BEX3, GPR15, DMD, ELANE, NAV1, HOXB9, ITGB4, CYP4F3, CFAP161, CCNL2, CCL2, CD4, CD79A, POLA1, PLPP3, UBE2T, PODN, H2AC18, BPI, PDLIM7, CMTM8, B3GNT5, ADGRE1, HOXC10, OGDH, CXCL2, ITSN2, AP3M1, PPIL4, RASGRP3, RALA, LRRC42, VMP1, PRKAB2, CCDC34, CYREN, SP3, MAP3K8, PLK1, ADPRS, FXYD2, IL2RA, CCNA2, HEPH, WBP1L, YTHDC1, DELE1, IRF7, ACOT4, MYEOV, MPV17, GREM1, CKS1B, RHAG, AKAP7, REV1, WASL, BMP4, AVPR1A, SFI1, SPECC1L, HLA-DPB1, CCR9
Column: mmc4.xlsx-Module_gene_list-V2

Genes (503): CNN1, NUP62, BIK, TLR7, L3MBTL3, FCRL3, TMC6, FUT4, ITGA4, RNF216, FOSB, STXBP2, NUP133, BLTP1, LCK, RNF11, RAB37, CACNA2D3, IFNA8, SELENBP1, SPINT1, CITED2, CYP4A11, SYK, USP1, ATAD5, ALPK2, EIF2A, RNPEP, TIMMDC1, EIF3K, CEP55, IRAG1, PRRG4, WLS, ERMP1, PTPN12, SPTAN1, ARFGEF1, HLA-DPB1, RPS4X, DAAM2, LEF1, UCHL5, EXO1, FEZ1, NEDD4, IL10, RYK, RNF38, APOBEC3A, MAZ, ETV3, BIRC3, OAS1, UTY, GALNT7, SLC2A11, FAM43A, PIK3CD, HEXD, TRPT1, SLC5A4, DTX3, TM9SF3, GM2A, KLRD1, CENPM, CFI, UBE2M, CSF2RA, RAC2, ZMYM1, NELL2, USF1, RCN2, ZNF326, CDKN2AIP, TIGIT, PTGS1, CBR3, NCOA4, ITGB6, CCNA2, LY6G6F, CRABP2, NCK2, CIRBP, PIKFYVE, TAF12, YBEY, GRAMD1A, PARM1, RASSF4, EPB41L3, MIX23, SIX4, PLSCR1, SOS2, EVX1, CEBPA, RFC5, TNFRSF1B, ZYG11B, TBC1D3F, ADORA2A, LAMA4, HSPA6, ZNF30, ARAP3, P2RX5, TLR5, TGFBR3, RPIA, CD83, RPL39, EIF2B3, APOL1, EMC6, SSNA1, KIF1B, CCL5, AFTPH, PSMB10, BEX1, STAT4, CCN1, DHX58, CKS2, IMPG2, HSD17B11, OBSL1, AFF3, EIF4EBP3, TFEC, VSNL1, RPLP1, WASF2, ACIN1, ITK, INSYN2A, AHSP, GRIK3, FCHSD2, OR2B2, TMPO, LPXN, ANTXR1, PDGFRA, NR2C1, H1-10, SLC25A44, PMF1, TBXAS1, PHC2, AGTRAP, OR2A42, TIMP2, RAB26, TMEM170A, TRIM21, ZNF562, F2R, MAFB, SIRPG, VCPKMT, RNF111, LTF, PPIA, EHF, LAMB1, E2F2, CLN5, PCLAF, HNF4G, IL4R, TMEM45A, LAG3, HMGN2, PGAP6, ALOX12, TJP3, YTHDF1, CDX1, DEPDC1, CCL7, GMPPA, WASHC1, NUP54, CDH23, G0S2, GUCY2C, NAT8, CD44, CCT2, CXCL5, JAML, SLC44A1, CD96, PEA15, GALNT14, TAPBPL, CCNB1, FKBP1A, PRDX5, KBTBD11, FGFRL1, PLPP5, CD99, SH3GL1, CD74, OSBPL1A, NMT2, ACTG2, KLHL22, ARAP1, MATK, CD36, ASIC5, APOBEC3C, FGD3, TBC1D7, HOXB3, IL23A, ATOSA, BLZF1, MTMR4, ZC3H12D, MGLL, BUB1B, AMER2, TESK1, SAXO6, AURKAIP1, RUBCN, URGCP, MEA1, NDUFA2, RPS6KB1, YWHAH, NASP, PRUNE2, STRN3, DDX24, CAMK4, AKR1C3, NTF3, ATP2B4, IL6, ABCA7, HOXB2, AXIN2, CDK19, DCPH1, RANGAP1, CLDN17, TGFB2, TALDO1, PTGER2, LIMS1, UBA3, SHTN1, CCL20, NGRN, NRXN3, CUBN, IRF4, INPP5D, VSTM1, ADAT1, DOCK5, IFI27, UGT2A3, NME1, MRPL33, PLK1, POLR3C, KIAA2013, JUNB, VCL, RGL1, NFYA, CYP1B1, SEC24B, LILRB2, NAMPT, TWIST1, EFEMP1, PLGLB2, TTLL9, TGM3, AMOTL2, ZWINT, FN1, ASGR1, SNRPD1, HAUS3, ERBIN, ADGRG1, CD163, NLGN1, ZSCAN26, CCR2, PAQR8, CCDC167, CD1B, CXCL2, SEMA6A, CYP3A4, CPSF2, TSPAN13, ELAPOR1, PTK2, FOXG1, WDR82, ABHD17A, TUG1, SPRTN, MTHFD1, NPEPPS, ST3GAL1, COX5A, LGALS12, OGDH, PFDN4, BMP2, NFATC1, SLC3A1, POLR1F, LSM12, KLF12, SOCS2, DDOST, DPYSL3, CPNE5, HLA-DRA, TIMP1, MRM3, MPO, RAD51AP1, COX5B, TMEM160, FNBP4, COQ5, CCL4, HOXB7, SNF8, PLK4, PARP14, LTBP3, CD40LG, KCTD14, MINDY1, PSMD14, CARD11, SLC71A2, CRHR1, GZMB, ADCYAP1, XRN1, RASGRP1, GET3, LIME1, GREM1, HSD3B7, FCER1G, COX6A1, MRFAP1, TANGO2, ETS1, APBB3, CDH17, DLD, UFSP2, PSAP, NCAPG2, LRRK2, RAD51C, PROS1, METTL25B, RUVBL1, STMN1, GAS6, ST18, AP5M1, WWTR1, COPS8, ARRDC3, ZNF589, PGAP3, KCNE4, RFC4, CAMK1, RRBP1, RSL1D1, GASK1B, HOXB6, ZNF185, CD1C, TLR1, HHEX, CD1E, AQP1, PDLIM7, FAM153A, IL10RA, IRF7, SYF2, CEP192, SEH1L, MUC13, FERRY3, UBE2E3, SMC3, ABR, ABCG2, FOS, TGFB1, MELK, SRP9, STK32B, VPS4B, ACSS1, NEXN, ZNF398, MAML3, STX5, H3C4, PAICS, KIR2DS2, LYZ, EXOSC3, NPEPL1, OLR1, CLK1, WASF3, ADNP, IL12RB2, ZNF205, EIF5, DLG4, PANK3, BMP4, MSLN, RASGRP4, GFI1B, CTR9, CD247, SERPING1, CD40, SIRPB1, MYO1G, MEF2C, SPAST, PGD, RMI2, TAGAP, DNAJC9, THEMIS, CENPF, BCL11A, IL12RB1, ADD3, TSNAX, ACTRT1, ASF1B, CCT6A, GFI1, RACGAP1, TCF4, NPTN, FPR2, NFATC3, RAX2, CD28, APP, GSPT1, CD72, GNAQ, PRMT1, CDC7, LIF, MAD2L1BP, CEP350, HNRNPLL, SEC23A, COL11A1, HSPE1, ZZZ3, TLN1, CCDC22, UBASH3A, TSPAN31, GADD45B, SLX4IP, ANKDD1A, ALAD, ELAVL3, TUBB3, CTTN, ADGRE3, POFUT4, FCN1
Column: mmc4.xlsx-Module_gene_list-V3

Genes (514): PDE3B, HLA-DOB, RHOH, H2AX, ABHD17C, DMD, CX3CR1, ZNF296, DCPH1, IL4I1, IL40, RAD51D, CCDC80, E2F1, NUP107, SOX15, PALLD, TYK2, ESCO2, CENPW, DNAJB12, ZDHHC11, GATA2, FPR3, TFEC, DLG4, ATXN2, NOVA1, JUNB, PRKCD, SLC18B1, GTPBP4, OLFM4, SIK1, FCGR3A, DDB1, RFESD, STXBP5, SPI1, PHOSPHO2, NAT10, MAP3K2, PSAP, RASGRP1, NUDC, GHR, VAV1, IFIT2, MID1IP1, DNAJB2, ACIN1, AGL, KIR2DS3, SPSB3, SLC31A2, ERBB4, SNAP23, MED23, CLDND1, PROK2, CEP55, ASGR2, POLE2, CMTR2, CD96, ERBIN, IGF1, TXK, IL1B, SHCBP1, HS2ST1, CMTM4, PDE7A, NOL6, TNFAIP6, CDX1, PDE6D, WNK1, MCTP1, CLEC7A, RPL3L, PTK2, BMI1, ATG16L1, CEBPE, ELOB, HOXA7, SGK1, CAMKK2, XK, DSP, CD3G, SLC13A1, SLC15A2, HDAC2, NR4A1, NSD1, RAP1A, ORC4, MTHFD2, EIF2AK2, NADK, JUN, TBCD, PTH2R, AFG2B, XIAP, PTBP2, RAP2C, NOX1, PKN1, RRM2, BTLA, CD48, ITGB4, KIAA0586, RAD54L, FPR1, NR1H2, RBM15, UBQLN1, RGCC, DTL, MAD2L1, FN1, EEA1, WWTR1, CCL7, PDCD1LG2, GCLM, LLGL2, ZNF365, PIKFYVE, C1orf198, RFC5, CACNA2D4, LAMC1, IL23A, MTUS1, RAB28, FXYD5, KMO, NUP54, CCL19, ALDOA, RPS6KB1, GNG10, NAA15, NDUFA3, TP53BP2, CDK12, KHDC4, GTF2H1, SIDT1, GP1BA, LILRB2, GIMAP2, CD2, PLAUR, CSF2RA, SUMF1, CCL3, NELL2, ANGPT1, FBN1, BUB1, DOCK5, NUDT18, TNS1, UQCR10, TARP, BCL11B, ZWINT, HOXB6, AXIN2, PXK, COXFA4L3, NFIX, SLC24A2, SUCO, CARD10, GPR19, DIPK2A, RGPD1, KCNC3, HOXA11, ZNF69, MYLIP, MBOAT2, CLPX, IFNG, HOXB2, SH2D1A, WDFY4, TREM1, ARHGEF1, CD83, GPR171, RRM1, PIK3IP1, EPHB1, EHF, DPYSL2, METTL5, EIF4G1, CCL4, HOXB7, AEBP2, TIMP1, SH2D1B, SLC25A46, FLNB, YIPF1, FBXW7, RPL23, IFIT3, FSCN1, ADCY7, IFNA2, DGCR2, RIPK2, LPXN, RPL13A, GP1BB, ZFYVE19, CAMK2D, SFRP4, NCF4, POF1B, PRKCA, CARD11, DENND2D, SPECC1L, BIRC5, CHUK, CD1A, ELAVL3, MED22, GAB2, CROT, ENO1, MYLK, NOC3L, LAMC2, TIAM1, UBA52, EIF2AK4, NCOR2, NPY5R, DIABLO, RORA, ZNF780A, CD6, TAT, CDKN2C, CD247, MLLT11, SEC63, BTG2, ZBP1, FYN, CD1B, DEK, EPHA2, TRAT1, ZC3H10, UBALD2, RFC4, WDR59, TNFSF8, KAT8, RBX1, FAAP20, NR4A2, KLF10, SLC40A1, GJB2, ZNF776, CTSE, EPPIN, ABHD17B, TIMMDC1, TBC1D3H, DPYD, SYNRG, VNN2, STK38, ALAD, PLAU, ITGA2B, PRKD2, UGT2A3, HMGB2, EHMT2, TMEM14C, RUBCNL, AMY1B, MS4A7, RIC8B, KIF26A, KIF15, ENG, NRAS, ALPK2, FLRT2, UBE2M, DOCK2, VCAN, GPX2, CCNC, HEATR3, NCKAP1, NUP133, NDUFB4, ACOX2, TNC, TM4SF5, STBD1, SPAST, CDH23, SSBP1, CEACAM8, RRAS, ARAP1, NABP1, CCR6, PIEZO1, ANKFY1, ZDHHC19, SRRM2, KLF5, PPP6R2, LMOD1, CD14, TNFSF14, LST1, CA2, CTSB, DNAH12, RCC1, ATP1B1, CCR1, USP1, DBNDD2, FCER2, TMEM165, PLK1, PLAAT4, RFC3, POU2F1, JAG1, KCNJ16, HNRNPLL, LTBP2, SPG7, SLC7A11, CCT3, SLC19A2, HNF4A, GDI1, CCT2, TM2D3, PRODH2, CREBBP, PSMA6, ACTN4, UQCRB, ARHGAP45, ARF1, MBTPS1, HLA-C, OLFM1, SERPING1, ACTG2, CYP1B1, LRCH4, CCL5, CENPE, BATF, PAXX, MEPCE, FOXP1, HPRT1, POLB, NFKBIA, SOD2, TPD52, FAM50B, ALOX12, ARL14EP, TRIM25, RHOQ, DDX39B, GPR18, FCGR2B, PHB2, NDUFB7, ITGB2, USP47, QDPR, SLC25A13, MCUR1, PARP3, BRCA2, HCAR3, NKG7, SMIM14, CD72, BIRC2, KIF2C, TENT4B, ALDH7A1, PDGFC, TFIP11, SNAPC1, ECM2, NUDCD3, INKA1, DACH1, SPDL1, PRIM2, EXOC4, HNF4G, HOXB3, SIX5, GAB1, CFB, P2RY8, NUP37, ZEB2, CDX2, TJP2, BTF3, TMEM39B, KREMEN1, PPM1M, EBF1, KLHL2, PLEKHF2, BPIFA1, MFSD11, PKIG, HACD3, CMC2, NAA30, AQP1, SOCS2, PRDM8, TYROBP, PKP4, CAV1, NRM, TDP1, ITGB7, CD33, GNAZ, EHD3, PNKD, ACOT1, CD1C, PARP9, BUB1B, ACOT7, TSPAN13, COPE, LRCH3, BICRAL, SRPK2, FOS, ADD3, TBXAS1, CEBPZ, EIF5A2, HSPA6, MAGED2, ATP1B3, POLRMT, LAG3, CAVIN2, STAB1, AKT1, MS4A6A, SNX13, NEIL3, TM4SF1, CCNE1, OR7E24, RFC1, PIGA, PGAM1, MMP19, RUNX2, MSMO1, MED29, C3AR1, SLX4IP, HIBCH, NUP42, RUVBL2, GDAP1, DIMT1, RASGRP4, ELF2, SIPA1L3, LSM3, KIF14, COMTD1, PUS7, FRZB, SORCS3, G6PD, FYB1, KCTD15, PLSCR1
Column: mmc4.xlsx-Module_gene_list-V4

Genes (510): KIR2DS1, BRINP1, TLR6, TNFAIP3, CCR5, PSME1, AMN1, TMEFF2, PFKFB2, AKIP1, COL5A1, PCDH7, CD4, SIPA1L1, TBCB, SEMA5B, PYROXD2, F2R, EPHA3, P2RX1, NOP56, BIRC3, KLF1, CR1, NUP93, C3, HOXB4, BTG2, FRS3, SESN3, IL23A, CALD1, PLEKHF2, FBN1, PLAU, FAM193A, TEK, DRC9, ANKS6, SNRPB, ABRAXAS2, SH2D2A, LAMA4, TCTN1, MXRA5, CDX1, DPYS, SMAD1, RPN1, AGXT2, CPEB3, C1QC, TFAP2A, TM6SF1, ICAM1, NDUFA8, HOXB6, TRIM24, GRINA, THBS2, KIR2DL2, FAH, SLC35E1, COL8A2, DNASE1L3, RAB11FIP1, CAMK2D, RALGPS2, TCF7, KMT2C, UBL5, POLR2A, EGR3, RASSF7, TCF12, ZNF688, SLC41A1, YJU2, NUP37, ADGRL1, CXCL2, DEPDC1B, PCSK6, PRKCE, H2AC20, PSD3, RHOT1, COP1, PRP4K, SP3, MYBPH, USP11, ACVR1B, CACNA1F, INTS14, DENND1C, MAP2K5, CD72, HASPIN, PRKCD, NUAK1, USP9Y, CCNE2, PCDHGB6, INHBA, VPREB3, SLC7A1, CCL3L1, FDFT1, XPO6, BCAS4, TMEM200A, ATP2C1, CENPC, H1-10, GAGE1, SLC28A1, BPI, COX7B, FUCA1, CCM2, TLN1, GMDS, SPARCL1, HMGN4, MCRS1, PAG1, TRAPPC12, LPCAT2, CCL18, PAK1, JSRP1, SMC4, MELK, ZDHHC8, AGL, SLC14A1, LCP1, SACK1A, LPAR2, HAUS1, PLPP3, SPTB, CHUK, TYROBP, KCNK5, CMPK2, DMD, ANKH, PKD2L1, CEP85L, RFC2, COL3A1, ADGRG1, PEG3, GMPPB, PKIA, DENND2D, BBS2, TMCC1, FOS, SUCLA2, TNFSF13B, MED16, XKR3, ARRB2, LAG3, IMPG2, TIMMDC1, VASH1, CCNB2, IFITM2, HOXB7, CD36, RRM1, OSBPL1A, SVIL, IDH2, ARMCX6, MYO1A, FBXO7, TNFAIP6, MRPL28, SLC7A8, IL2RG, TRA, CSF1R, LRRC25, SLC2A3, PSMB5, ETFB, SORL1, PCM1, GEMIN2, ACAP2, KCND1, LILRB1, SUPT6H, RTRAF, RNF126, WDSUB1, IFI6, CCL5, H2BC17, TSC22D4, MRGPRF, SELP, TPM1, PI4KA, PLAUR, EPPIN, NOMO1, E2F2, IFI30, CDKN1C, MASTL, CX3CR1, CRTAM, SKP2, KIR2DS2, VAT1, TLK1, SRSF9, CENPA, EEF1G, SGTB, CIDEC, CD83, ECM1, IDH1, CD37, RUBCNL, GHRL, NUP107, HNF4G, S1PR3, CHRDL1, RASA2, TES, SGF29, S100P, GPBAR1, MTF1, CDC6, ADRA1D, PHF19, PKP3, GRID2, STAT1, FYN, SRP68, CYP4F12, HBA2, PLK1, KMT5A, GNG12, SUV39H1, NAA16, DICER1, HAL, NINJ1, TRIM69, IDS, PSD, ZMYND11, SOS2, TOMM20, RELCH, PRRC2A, FAP, PROK2, RSAD2, IFNA7, CENPT, DRAM1, C5AR1, FSTL1, CETN3, HOXA10, UGT2B15, FAM135A, IGSF6, NDUFB10, IKBKE, SIRPA, BPGM, VIL1, SLA2, FCGR2B, CD68, PKN1, HLA-DRA, HCLS1, SLC25A20, NOC3L, MSH2, BCL11A, HOXD10, DAP, ACVR1C, LSS, DNMT1, TCF15, CPNE1, SPRING1, SYTL2, PYHIN1, TC2N, OAS3, IFNG, DHRSX, CFD, HIRIP3, ZNF234, SSBP3, MAP3K8, COPS5, ANP32E, TCF7L2, ITK, CCR7, FYTTD1, NRG1, TLE4, VDR, MAPK14, SRP19, ATP5MF, STAG2, HNF4A, L1TD1, GAR1, ILRUN, MKS1, AKAP7, S1PR1, PCTP, RUNDC3B, ZFP3, DPP9, BANK1, BGN, MGAM, RPS6KA5, ATP2B4, RABL6, CLK3, CCNJL, ZNF23, ANKRD34C, RPA4, TRIM10, PIK3CD, CDKN3, RHOH, DEF6, PGM5, LAMA5, CASP1, ATF1, TMOD2, CCT3, PTGER2, LY9, ZNF189, GSTM3, CD58, MISP, NFKBID, CAPN11, SLC4A1, SVBP, AKT1, CTSD, ASCL2, CSNK2A2, SMPDL3A, ABCF2, CBFA2T3, GTF2H1, CD5, PIK3C2A, CEACAM6, TNIP1, IL6, RNF186, SKA1, PLCG2, MAD2L1BP, PRTN3, CORO1A, ZNF134, GOLPH3L, SLC2A2, AFDN, HIF1A, ENG, CD1A, MR1, TNF, SCD, NUP133, TFF3, C3AR1, VCL, JUP, TANC1, APOBEC3A, CCL4, EGR2, FAM170B, CRY1, GRHL2, TMEM107, CUBN, PGAM4, LCOR, MIB2, GET3, ANXA2R, COIL, CD2, BCL2L13, ANXA2, SH2D1A, NDUFB11, FBXO5, TRAF3IP2, NFKBIA, CASP8AP2, GPR183, TIAM1, PURG, CCAR1, GID4, KANSL1, COL4A5, PRRC1, ZP3, FRZB, EMC3, TRAT1, HBZ, NUP160, CD3G, LAT2, ATP11B, MPL, PCLAF, MEF2C, NDUFB3, HLA-B, NECAB2, HLA-DMB, KHDRBS1, DEAF1, ADCY9, CASP2, TBX21, ITM2A, PPP3CC, KLRC1, MRPS30, THOC7, STARD3NL, BTBD6, TUBB3, IFI35, CCNG1, GAB1, MYOM1, FCER1A, PDGFRB, ZBP1, HOXB9, SLC7A5, CIITA, APTX, PGM2L1, DEPDC1, BIRC5, GTF2I, FOXC1, SLC7A7, RGL1, AGPAT5, PPP2R1A, KIF15, RTN1, POMZP3, FABP7, PSMA2, CDKN1B, RFC4, PUF60, NUP62, HESX1, MMP12, AP3B1, OXTR, LSM5, CD96, WWC3, ZNF532, KDM5D, XCL1, SRP9, CD3D, TNFRSF17, TCHP
Column: mmc4.xlsx-Module_gene_list-V5

Genes (516): MAP2K2, TPX2, RAE1, DYNLT3, DES, FMR1, PLK4, CD247, CTSB, N4BP2, COX15, PLCXD2, SCFD1, JPH2, ENG, PLEKHF1, H1-10, LTB, LMO2, ACTMAP, CDC25A, LGALS2, ROGDI, CMPK1, KIT, EMG1, CD24, SAMD9L, HSCB, POLD1, INPP1, INS, ASCL2, PSMD12, PSMB10, MIOX, CENPC, HLA-DRB1, MSH2, CDKN1A, FHOD1, SUCNR1, CCT8L2, KIR2DS4, TFPI, NRIP3, CD86, COA6, THBS1, HTN1, VRK3, PIK3R5, CERK, UNC93B1, AMBP, MYB, HNF1B, HOXA7, SYNJ2, TNR, MAD1L1, KIR2DL3, COL1A2, H2AC25, SH2D1A, FUT7, MGST1, RHBDD1, EXO1, EGFR, IGFBP3, ZNF17, RALY, HCAR3, RAB11FIP4, KPNA1, EZH2, IRX3, ZBED5, VSIG4, NUF2, LMNA, SPIDR, SIPA1, MGP, ATP5PF, SRP9, TNFRSF12A, FBXL17, C1QC, FABP1, ACOX1, PRUNE1, ZBTB41, GADD45A, BMX, CTSZ, TEK, DRG1, RB1, RPS23, KCTD16, ATP8B4, GMIP, TXNDC9, CLEC4E, NUP54, ALG8, BMI1, F8A3, IRF3, SUV39H1, CIITA, ORC1, FAM20C, RHCE, HOXA6, GPBAR1, ALG6, APBB1, CDC7, SLC28A1, ARPC2, PFKL, COL5A2, RTN3, FCGR3B, PRR15L, PIK3C3, NR4A3, PNRC2, TMEM37, NCAM1, YAP1, ROCK1, NDUFB6, TADA3, FBP1, OLFML3, H3-3B, CASP8AP2, OSM, TUBB3, ARRB1, HOXB5, SMIM29, HYOU1, PAK1, NR2F2, ARHGAP15, SYNE2, TSNAX, PTK2B, TAF5, USH1C, GPX1, H2BC5, ZNF429, COMMD10, CCDC181, CD1A, NCAPD3, MED1, NAT9, TOPBP1, NFKBIA, ARHGAP11A, KATNA1, ALYREF, TMEM63A, CD68, CD27, CELSR1, POLR3F, LAMA2, SH3TC1, GTF2H1, RPS6KA3, LAD1, TFF3, GPRC5D, ADRB2, KRT31, ST3GAL6, CCR1, TNFRSF13B, PHF10, MAP3K7, CEP120, DDT, CD37, CHST13, KCNH3, HOXA11, CXCR5, SOCS2, HGS, CDH1, TSPAN5, F13A1, ACTG2, LAMC2, RASGEF1A, HYAL3, IER3, SLC25A38, SIGLEC11, SGSM3, RXRA, GART, OVGP1, RNF111, SLC22A2, CEL, CDK1, PLAU, AASDH, ADGRE1, MYL9, BBOX1, CLK4, NOG, EMILIN2, CCT7, LIN28A, CORO1A, LSR, ST6GAL1, STX5, CD320, CDC25C, MMP28, POLE3, RBM45, HLA-A, FOSB, PNP, MPP1, EIF3D, ZNF668, HOXC10, NDUFB10, GNA15, GP1BB, SLC24A4, RPL17, RHOG, CPOX, PCDH10, SNRPG, CDCA7L, SOX9, METTL1, TJP3, KIF20A, IFIT1, ADARB1, C12orf57, GRIN2B, CAST, ERBIN, PRKCD, HOXB4, FEN1, SHTN1, BCCIP, NDFIP2, FSTL1, BHMT2, SLC17A1, RNF186, MEF2C, TYROBP, SLC3A1, SSTR2, CFD, MAP3K4, FBL, MAP7D2, SGMS2, ADCY8, LBX1, IL15, IL1R2, CDC42, BCL11B, SECTM1, ZNF540, HEPACAM2, CSF1R, PLEK, MYLK, SAMD4A, EPCAM, PTGS2, IL33, GATA3, MDFIC, CALML4, CCR2, PSTPIP1, CHD8, IFNAR2, RXYLT1, MS4A2, GAB1, PRMT2, PISD, TMSB4X, MCTS1, H3-3A, MRPL53, CDCA7, TRHR, AZIN1, NDUFB1, CHMP5, CSF3, SS18L1, RFX4, TUBGCP3, MATR3, IRAK1BP1, HMBS, TGFA, GTF2IRD2B, JMY, COL3A1, IFNG, LTA, TMOD1, CLRN3, WLS, ETS1, NR4A2, METTL17, SEMA4D, TTC9C, PCOLCE, COX6A1, RBM12B, TST, SCRIB, IL21R, SNN, PLEKHB1, PRKCB, RNF43, SLC7A8, C1QBP, SPTB, STAG2, ANLN, SRF, DYSF, UPB1, PDGFRA, EGR2, SARS2, TOMM34, IGFBP5, AEBP2, RUBCNL, PLCB2, GNAI2, CHL1, RSRP1, TPM4, SIRAL2, DAAM2, HLA-DPA1, NAIP, AEBP1, B4GALT4, MGAT4A, IFT122, EGR3, SULT1B1, CD33, IMPA2, TBC1D2, SOX15, CRNKL1, NBPF14, BIN2, SLC25A34, ABI3BP, KPNA6, ILK, DNAJB1, F2R, MBD3, SUZ12, TLR2, SLC31A2, SCD, VSIG10, MRPL35, NLRC3, PRNP, MUS81, CYP2J2, ADCYAP1, PRC1, PRPF18, PTGS1, THBD, MEN1, CALU, IRAG2, IL1RN, CCL5, SERPINB9, ARHGEF4, TGFB1, ADGRL4, HKDC1, CCL8, ADCY4, ICE2, PLCB1, CAMK1D, ITGA4, ADNP, NBL1, OTUD5, RGL4, LILRB3, PDGFA, HNRNPK, TCEA3, MME, SLC4A7, COX7C, COPS5, PSMA3, IFIH1, BPGM, CASP3, HP, IRF2BP2, E4F1, LY86, OASL, MAP1B, PCLAF, TSHR, MMP8, USP32, CYC1, CENPK, CCDC18, DNAAF10, CLGN, GFRA2, DGKA, LY96, CAMK4, PLPP6, RAN, CXCR6, PIK3CG, ERAP2, SREK1, GPR18, DLL1, MTFR2, OR10H3, IMPA1, TLK1, PTPRK, DUSP28, H2AC16, C5AR1, IFNA5, LTB4R, G3BP2, ATP1B2, CCL3L3, OR11A1, IFFO1, PTPN6, TMEM200A, RORA, KIR2DS1, HMGA1, SH3BGRL2, AP2M1, FOSL1, LCMT1, CD28, NUP37, CD300LG, LBR, TNF, CDX2, PSMB8, NUP107, NPHP3, NDUFAB1, SFR1, PAQR3, PDGFD, PLSCR1, MAST3, ESPL1, MFSD2A, JAML, CA14, BORCS6, CA2, SPIB, HNRNPLL, AKIRIN2, AP1S2, MFAP5
Column: mmc4.xlsx-Module_gene_list-V6

Genes (506): CLU, FAM3D, TNF, AKAP12, FANCD2, RGS19, EDNRA, SLC7A9, NPC2, TMUB1, RB1, ZNF33B, IHH, HMOX1, MAP2K2, SPI1, RBM38, ZNF519, BCL2, TIAL1, HOXB5, DENND3, TBC1D8, SPRY1, PECAM1, SRSF6, TNFRSF10C, DOCK4, TPM1, NEDD9, BPHL, TMEM187, MRGPRF, ZBTB41, FOXJ2, PROS1, SPPL2A, USH1C, PHACTR4, SPRY4, BMX, LPCAT2, ARID4B, PIP4P2, FCGR3A, LAMTOR1, GORASP1, EPB42, CSF2RA, VAV1, THBS1, OSM, SLC44A1, COL1A2, FAAP100, ALKBH6, RBMX, CCDC22, PEX16, PRDM1, GRIN2B, CTRL, GZMK, TMX3, SPTB, CLRN3, CLEC5A, CTSG, PCSK6, CD33, PTPRCAP, APCDD1, SORT1, BMI1, MAX, ACSL6, TAS2R16, ICAM1, OSMR, IRF8, IMPA1, LY75, CCR1, CA1, IL15, ENOPH1, NDUFS3, CSF2, TFIP11, COL1A1, ST6GALNAC4, BRWD3, SLC17A1, OLAH, RAD9A, GRAP2, CLK1, SCAND1, TYMS, MCFD2, INHBA, MAFF, TRIM10, FOXA3, MYO1A, RPL22, MBOAT2, TLR8, UPF2, ADGRG1, IFITM1, PAIP2, ILKAP, ELOF1, SELP, CNTNAP3, HDHD5, HLA-DRB1, LAD1, PROK2, ZBTB40, UQCRB, FBXO5, HNF1B, HOXA4, CDC25A, BST2, IL17RB, EREG, ZNF485, ZYX, KLHL25, MCEMP1, CLEC7A, SLC23A2, TCHP, WDFY2, FCRLA, CACNA2D3, CD244, PSMA6, DMGDH, PIKFYVE, GYPA, SNX25, PITRM1, GDI2, TLR10, FKBP11, TRMT6, TNFAIP2, RORA, TLN1, IGFBP5, UNC13D, VIPR1, CYP3A7, RASSF2, SELPLG, ITGA4, RARA, ELMOD3, MAP3K10, EIF3E, CEP55, TECPR2, COL4A2, CHST15, POLR1B, MNT, ST8SIA4, TOP1MT, CALD1, CLK2, PRKCI, ITGA5, RXRA, DPY19L3, ESPL1, JMY, NLRP3, PPOX, ARRB2, ANKH, KRT23, PRKCG, MYLK, TMPO, PRR15L, ERCC6L, NRAS, SLC7A11, MFAP4, IL6R, RPS10, CD5, NINJ1, HLA-DRA, PPME1, ELOVL7, AEBP1, TAP2, MDFIC, SLC26A8, BCL11B, NELFB, MEF2C, CAMK4, SLC29A1, CCM2, VPS8, SHLD2, LY9, RECQL, VPS11, ACSL1, SP3, C1QB, COQ10B, POR, PIK3C2A, WDR81, KIR2DS5, ASH2L, TFEC, PSMG2, H2AC7, SLBP, TAF15, SIRT2, PTAFR, TIMP2, PRF1, CYB5D2, SYNJ1, TRA, CDC34, CD7, CCN2, SULF2, CERT1, MAF, NR4A3, CHRDL1, EPCAM, GNG12, PRKAR2A, ZNF367, MUC3B, TCF15, GNG11, IGK, GOLT1B, CCDC102A, CAMK1, DEPDC1B, IL33, RPS5, UPF3B, ZSCAN9, RAN, CD37, STIL, DTX2, PPP1R15A, IFNA4, E2F8, BLM, MAN1C1, KIR2DL1, WDFY3, MYG1, KCNQ1, FOXO4, OLFM4, GFI1B, ZWINT, LAG3, PLCL2, TMEM47, TXNDC9, RPA1, CD80, REXO4, SLC35A4, SERPINE2, PSD, KIAA0232, ACKR1, DOK3, RTCB, BLOC1S4, DDX17, PRKAG2, LRIG2, ARHGEF10L, CDH3, MMP9, PSMD3, KIAA0753, CISH, TLR5, RAB11FIP5, ZNF84, RGL1, RAD21, DTX3, PPEF2, OTUD6B, YPEL4, GLT8D2, MIIP, ARRB1, RUNX2, EED, CLSTN1, DAG1, NR2F2, TUBE1, IKZF3, LRRN3, FASLG, GIMAP1, PLXNB2, BATF3, GOLPH3, NUP85, GCH1, GNA15, STAT3, CD1A, EIF4H, ANKZF1, MX2, SNAI2, CLIC5, TIGIT, S1PR5, ALG6, HOXA10, MCM6, SLC25A20, ZBTB16, LARGE1, ZNF140, RALGDS, ARHGAP5, SPARC, PKN1, PF4, CHI3L1, PIK3R3, HDDC3, GDE1, GP1BB, S100P, DENND11, NID2, NSMCE4A, SPDL1, TSPAN5, MACROD2, CARD9, PNPT1, SPOCK3, STXBP2, STAT1, RAB33B, CBX4, MGST1, NDC80, MYH14, KAT6A, TFF3, CDKN2D, MEIS1, IMPDH2, NDUFB2, CD83, CTSL, METTL2A, WLS, CAD, HLA-DRB4, CCT4, EPS8L1, CXCR1, NR4A1, AVIL, SEMA3C, RASA2, TEX2, CD22, BIVM, UQCR10, PLAAT2, POLR2E, DGCR8, CD70, TNFRSF17, APLP2, GTF2I, SLC4A3, ACAP1, FZD2, POMC, PKMYT1, AGXT2, ZNF250, AKAP17A, IFNA7, KCNK6, CALR, H3C6, SWI5, SERINC5, UGGT2, UHRF1, RGS1, CCL4, SLC22A15, AIM2, CXCR2, PTX3, MYOF, SIGLEC11, RHD, LRG1, DGKQ, CYB5B, JUP, SERPINF2, RFC5, CLINT1, ATP8A1, UGT2B17, HLA-DRB3, RIN2, EHF, DYNC1LI1, NDST3, ARHGAP17, MYBL2, ELAVL3, CPT1A, DCAF7, YAP1, RNF144A, TLE6, XPO1, FCGR2A, FUT7, IFNA10, EGR1, HSPG2, RNF213, CXCL9, SLC35B3, CRYBB3, HOXA5, CUBN, MAPK14, NELFA, ADAM9, SOX8, AKT1, CTSD, FES, CCNE1, PKP3, ALAS2, PLEKHO1, TRAPPC10, MCU, ZNF410, DPAGT1, LAMA4, HOMEZ, SPAG16, USP22, RBM6, CDC20, COL3A1, SLX4IP, USP33, DEFA5, F12, HABP4, PPM1K, MTHFD1L, PTGDR, IFIH1, KIAA0319L, ZFAND6, C1QC, TIMM9, DCPH1, SEC11A, PPAT, UNC45A, STAG2, DNAJB14, KIR2DL2, MED23, SLC37A3, SLC5A6
Column: mmc4.xlsx-Module_gene_list-V7

Paper: PMC11381778 (part 1 of 6)
